Paper: PMC11897779
Source: Rummagene, which extracts columns of genes from supplementary tables. Genes are given as human symbols even where the study used another organism, and not in the table's order.

Column: mmc2.xlsx-Fig_2C_Venn_overlap-Gene_symbol
Genes (305): ABCB4, ABCD1, ACHE, ACKR3, ACTG2, ADARB1, ADGRG6, ADORA1, ALDH1L2, ALPK1, ANKRD1, ANKRD33B, ANO4, ANXA1, ANXA2, ANXA3, AP3B2, APLNR, ARHGAP10, ARHGAP18, ARHGAP26, ARHGAP31, ARHGDIB, ARSI, ARSJ, ASTN1, ASTN2, ATG4A, AXL, BACE2, BATF2, BATF3, BDNF, BGN, BMP3, BMP4, CALB1, CAMK2A, CAV1, CAV2, CAVIN1, CD109, CD248, CD274, CD34, CD36, CD44, CD74, CDC42BPG, CDH18, CDH5, CDKN1A, CDKN2B, CGNL1, CHRNB1, CLDN1, CLMB, CLRN1, CMBL, COL12A1, COL17A1, COL24A1, COL25A1, COL5A2, CPM, CRYGC, CSPG5, CSRNP1, CTXN3, CYB5R2, DAB2, DISP3, DKK2, DLL1, DLL3, DMP1, DNAH5, DNAJC6, DNMBP, DOCK9, DSC3, DUSP8, ECM1, EDN1, EGFL7, EGR2, ELAPOR1, ELK3, EMILIN2, EMP1, ENG, EPHA2, EPM2A, ETS1, EXOC3L1, EYS, F11R, FAM222A, FAM241A, FILIP1L, FLI1, FLNB, FLNC, FNDC5, FOS, FOSL1, FOSL2, FRMD4A, FRMD5, FRMD6, FRMPD2, GAL, GAP43, GASK1B, GBGT1, GCAT, GDF15, GDNF, GEM, GRAMD1C, GRIK2, GRIK5, GTF2IRD2, H2BC12, HCN4, HES3, HES5, HHIP, HK2, HTR1D, ICAM1, ID1, ID3, IER3, IFI16, IL11, IL1A, IL1RAP, IL2RB, IL31RA, IL4R, INKA1, IRAG1, ITGA1, ITGA2B, ITGA3, ITGA4, ITGA5, ITGA9, ITPR1, JCAD, JPH2, KCNF1, KCNH1, KCNK12, KDR, KIFC3, KLF10, KLHL14, L1CAM, LAMA4, LAPTM5, LAT2, LGALS8, LGR5, LLGL2, LOX, LRATD1, LRATD2, LRP11, LRP1B, LRP2, LRRC17, LRRC4, LUM, LYST, MAMDC2, MAN1A1, MAP7, MBNL3, MCAM, MECOM, MOXD1, MUC3A, MYD88, NALCN, NAV3, NCEH1, NIBAN2, NOS3, NOTCH4, NRG1, NRIP3, NTRK2, OPLAH, OSTF1, OTOGL, OVCH2, PAPPA, PAPSS2, PAQR6, PAX5, PCDH12, PCDHB5, PCSK9, PDCD1LG2, PDE4A, PDGFB, PDLIM1, PDZRN4, PEAR1, PFKP, PGPEP1, PHLDA2, PIEZO1, PLAT, PLAU, PLCB1, PLCB2, PLPP2, PLXND1, POSTN, PPFIBP1, PPIC, PRR19, PTN, PTPRQ, PVALB, PXN, PZP, RAB3B, RAPGEF3, RASD1, RASGRP2, RBMS3, RHBDL3, RHOJ, RINL, RLN2, RNASEL, RNF207, ROBO4, RSPH4A, S100A16, S100B, S1PR1, SAMD9, SCARF1, SCN1B, SCN9A, SEL1L3, SERPINB9, SERPINE1, SFXN3, SH2D3C, SHISAL1, SHTN1, SIGIRR, SIL1, SIM1, SLC16A3, SMAGP, SNCG, SOX9, SP100, SPP1, SRPX, SRPX2, STAT5A, STK10, STOM, STOX1, STX3, SULT1C4, SYT6, TAGLN, TFPI, TIAM2, TIE1, TM4SF18, TMBIM1, TMC6, TMC8, TMEM132B, TMEM154, TMEM92, TNFAIP2, TNFRSF12A, TNFRSF1B, TNS2, TOR4A, TOX, TRIB3, TRIM22, TRIM38, TRPM3, UACA, UBTD1, UNC13A, USHBP1, USP53, VAMP8, VGF, ZFP36, ZNF132
